Gene lists read by software from the paper's tables and supplementary files (Rummagene). Names were converted to human gene symbols, whatever the organism studied; row order is not kept.

Genes (5): DGAT2, G6PC1, GAPDH, PCK2, PNPLA2
Column: ECAM2014-705636.pdf-2-Unnamed_0

Paper: PMC3930086
